Paper: PMC7053354
Gene lists read by software from the paper's tables and supplementary files (Rummagene). Names were converted to human gene symbols, whatever the organism studied; row order is not kept.

Column: ijmsv17p0347.nxml--Gene
Caption: USP18 (Spearman's rho=0.95; P<0.0001) and of EFP and UBA1 (Spearman's rho =0.94; P<0.0001) (Table **3**)  Correlation of relative expression between genes in tumour and adjacent non-tumour tissuesEFPHERC5UBA1UBCUSP18
Genes (5): HERC5, TRIM25, UBA1, UBC, USP18
